Source: Rummagene, which extracts columns of genes from supplementary tables. Genes are given as human symbols even where the study used another organism, and not in the table's order.

Genes (43): ALDH1A1 ARPC3 BNIP3 CPXM1 CTH CXCL12 CXCL14 DDB2 DHRS13 DUSP6 EPAS1 ERO1A FXYD6 GADD45B GNA14 GSR HES1 HMGB1 IGF1 MGLL NOB1 OSGIN1 PDGFA PGD PIR PLAGL1 PPP1R13L PPP1R3B PRDM5 PRSS23 RHOB RND2 SERPINE1 SLC2A1 SLC2A3 SMTN SOX9 SPI1 SRXN1 TBC1D10A TJP2 TXNRD1 VEGFA
Column: v1.xml-Table_1-Gene_symbol

Paper: PMC3763490
